Paper: PMC8965124
Source: Rummagene, which extracts columns of genes from supplementary tables. Genes are given as human symbols even where the study used another organism, and not in the table's order.

Column: jcav13p1652.nxml--Immune_cell
Caption: immune-related cells, we found a positive association between APOE expression and B cells (Cor=0.228, P=4.**3**)  Correlation between APOE and related gene markers of relevant immune cellsrCD8+T cellCD8BTAMCD68IL10M1 MacrophageIRF5COX2(PTGS2)M2 MacrophageVSIG4MS4A4A
Genes (7): CD68, CD8B, IL10, IRF5, MS4A4A, STIM1, VSIG4
